Paper: PMC9822106 (part 72 of 178)
Source: Rummagene, which extracts columns of genes from supplementary tables. Genes are given as human symbols even where the study used another organism, and not in the table's order.

Column: pcbi.1010761.s009.xlsx-Epi_GEMs-V1210
Genes (44): POU2F1, CTSO, HIGD1B, VTI1A, ZNF230, PYGO2, LATS1, ZNF528, KLHL17, SEC24D, SLC20A1, CWC25, SPRTN, AGL, TAF8, GALC, AGO1, ARMC5, SGIP1, CCR10, SBK1, EFHC1, OXSR1, SIDT2, WASHC1, PPFIBP1, SIGLEC14, DYNC2I1, PDGFA, YBX3, CEP290, ARHGAP24, ABLIM1, H1-0, ARHGAP25, TRUB1, INPP5K, ATXN1L, LRRC8D, ATP6V0A2, RFNG, ARSD, NOL9, BAZ2B

Column: pcbi.1010761.s009.xlsx-Epi_GEMs-V1211
Genes (48): EVI5, GAPVD1, CWC22, E2F5, KCNG1, MEI1, RBM14, ZNF280D, MVD, SPTSSB, ST6GALNAC6, PIK3CD, PRMT7, RNF43, CYB5D2, CAAP1, FSD1, SCAMP4, TMEM45A, HELLS, CCPG1, COL4A2, ERAP1, KLHL17, APOBEC3F, DAPP1, HBA2, MFSD8, TMEM131, IFNG, LOXL1, TRIM5, SPIN4, MRPS31, ZNF678, ATXN7L3B, YTHDC2, PDE4D, ZNF350, ABCA4, ICOSLG, ADGRG5, ULK2, CDK13, PUS10, RBL1, ZNF292, PAGE2

Column: pcbi.1010761.s009.xlsx-Epi_GEMs-V1212
Genes (45): UNKL, MXRA8, CCNT1, USP7, ZNF467, LRP1, SFT2D2, KAT8, IL12RB2, CPSF2, LTBP4, ABHD15, TLR5, PARP12, ARMH3, ID4, DTX3, NCBP3, TRIM41, CNEP1R1, EXOC8, C12orf76, ACTC1, BNC2, C10orf95, SCYL3, HDAC4, ZCCHC7, ENC1, ZNG1E, MAP3K12, IP6K1, SAXO6, GSAP, GSR, NPTN, CENPT, ATXN7, RHPN1, DFFB, FBXO44, ZNF169, SRCAP, LRCH3, KIF1B

Column: pcbi.1010761.s009.xlsx-Epi_GEMs-V1213
Genes (43): USP20, ACTR3B, IPO8, FOXK2, ZNF417, CAVIN3, CTBS, TRIM11, EAF2, CAPS, GPCPD1, ALKBH6, CKB, NPW, CHD8, NEK8, PLAU, ADAMTS1, SRGAP2, SLC4A7, UNKL, ZFP30, USP35, LCOR, PPIC, CMPK2, IL17RA, UBA7, NUSAP1, QSOX1, LY96, OASL, MDM4, NFE2L3, SYNE2, SUPT3H, MARK2, SYCE1L, MTA2, RAI14, GNG2, MCTP2, UBA1

Column: pcbi.1010761.s009.xlsx-Epi_GEMs-V1214
Genes (44): LBH, ITIH5, PLAGL1, TBC1D20, LINS1, SACM1L, SLC33A1, PRRC2A, ST6GAL1, NUPR1, STIM1, NUP43, MTF1, SPG11, ZNF251, HCFC2, CLCN7, SLC36A1, IL18R1, TTL, OVOL1, ARID1B, LRIF1, TBCD, LYL1, AKTIP, RFX5, AHR, ECHDC2, AP1S3, ZNF143, TMEM192, IL1A, CFH, FHIP1B, MYLK, ZC3H18, ALG12, DHX8, RNF14, FAM110D, KLHL26, SELENON, FLCN

Column: pcbi.1010761.s009.xlsx-Epi_GEMs-V1215
Genes (45): SFI1, NT5C3A, PRR7, FRMD8, GDAP2, TMEM120A, SLC4A7, ZFX, DDX3Y, MMGT1, CHORDC1, CCPG1, ZDHHC7, FAM219B, YY1AP1, AMDHD2, KDM5C, STRN, SUZ12, CREBZF, NPRL3, CSTF2T, ACSL4, ADA, IL17RA, IL6ST, TENT2, ZNF548, ZKSCAN1, PLXDC2, RAD9A, LTB, ZNF320, SLC71A2, ELF4, SAA1, CPEB3, TRIOBP, DMAC2L, CKAP4, NAA25, RSAD1, ENO3, RHPN1, DENND4A

Column: pcbi.1010761.s009.xlsx-Epi_GEMs-V1216
Genes (48): RFX5, CAMK1D, FASTKD5, MOAP1, RECK, RHCG, OTULIN, THAP7, COXFA4L3, TADA2B, RCHY1, TNFRSF10A, CCDC142, ZNF507, USP47, SUSD6, ZNF440, FMR1, PLK2, CHST15, CYBB, TMEM170A, GAN, RALGAPB, ME2, PHF12, RGS3, TMEM62, SP2, SYT15, ATM, SWT1, NOD2, C21orf91, CCDC82, MGRN1, CEMIP2, KIDINS220, TUBA1C, ZFC3H1, NFX1, LHFPL6, RIMKLB, NPPC, UMAD1, MYO15B, SH2B1, C15orf40

Column: pcbi.1010761.s009.xlsx-Epi_GEMs-V1217
Genes (47): ADPRM, WDR26, GK, MBOAT7, SRGAP2B, KIZ, NUDCD3, ATP6V0A2, AKNA, NR5A2, RPRD1B, STX17, STXBP5, CRIM1, TNNT1, PROK2, CMTM4, SERF1A, STARD3, PSEN1, ZNF480, CD200, NFKB1, MVB12B, UPP1, MXRA5, FBXL17, LIN37, ORMDL3, PRSS27, MLLT10, TMT1A, RNF220, AKAP10, PARP12, CHN1, TOP2A, THRA, SMG5, DENND5A, ZC3H6, PF4, IL1RAP, UBXN2A, MMAA, SELL, SAMD4B

Column: pcbi.1010761.s009.xlsx-Epi_GEMs-V1218
Genes (47): ZNF253, PLXNA3, CHMP7, SACM1L, ZNF234, CENATAC, CBR4, WDR89, F8A1, PDK1, UNKL, SLC27A3, FRY, KRT18, ZCCHC8, STEAP1, TTPAL, DIDO1, THAP7, HIP1, DIABLO, THAP5, VIM, LDLRAP1, SPRTN, ELL2, GNAO1, ESF1, TSPYL2, RGS5, METAP1D, PLPPR2, ATAD2B, H2AC6, SH3BP2, KANSL2, USP10, PLPP1, ACAT1, POLD4, RAD51D, ZMYND8, AP1G2, C2orf69, NUP153, DPP8, CRIM1

Column: pcbi.1010761.s009.xlsx-Epi_GEMs-V1219
Genes (47): MKI67, XAB2, MAP3K3, ZNF526, OSGIN2, SYNC, POU3F1, TUBB6, FAM199X, TIAM1, TMEM88, SPATA20, PNPLA6, FCGBP, TMEM106B, ELF4, ZNF354B, PPIP5K2, GSPT2, GPATCH2L, PPP1R10, GPR18, EIF4E3, UHRF2, CMC1, PURB, SLC49A3, SEL1L, FBXL17, ABCB7, CLASP1, NIPBL, JSRP1, ABHD10, AKT2, UNK, LTA, GRAMD4, RPS6KB1, CENPV, KBTBD7, HECTD4, ITFG2, INTS15, RRM2B, RASSF6, EXOC4

Column: pcbi.1010761.s009.xlsx-Epi_GEMs-V1220
Genes (43): ZFAND2A, GPATCH2L, CXCR2, PATL1, TOP2B, ZNF432, SAXO6, NEXN, LRIG1, ZNF212, CYB561D2, OTUD7A, NAA40, PGGT1B, ORMDL3, PKIG, HUS1B, ATXN7L1, TBC1D5, TMEM182, BTN2A1, TUBGCP4, HSPG2, UBQLN2, SIRT1, FAM221A, DUSP16, H4C8, GATA2, ACSS2, MX1, KLF8, NRF1, SGIP1, LINS1, CTSG, AGTPBP1, BEX4, RPTOR, SLC16A11, GADD45G, WDR27, STRBP

Column: pcbi.1010761.s009.xlsx-Epi_GEMs-V1221
Genes (47): KMT5C, NR2F1, CHD3, AP4S1, TNFRSF10A, ACAP3, NF1, LCE3D, LGALS7B, SLC30A1, FGD4, ZNF383, GBP1, VPS50, TRMO, RIN2, RBM41, RERE, XPC, OPN3, NOP9, ARB2A, DUSP5, HEATR1, ANKMY1, H1-3, MAP2K6, TBC1D15, STAM, YOD1, TREM1, TUT7, ATP6V1A, CCDC91, KAT6A, THAP5, EXOC3, GOLGA8A, RNF41, NAMPT, SLC4A8, HFE, RAMP2, FSTL1, SLC16A11, NSF, BLOC1S3

Column: pcbi.1010761.s009.xlsx-Epi_GEMs-V1222
Genes (46): CARS2, HHEX, COL6A2, CYBRD1, YTHDF1, SOX9, FOXJ2, ABCB10, ZNF845, DCUN1D1, KIAA0319L, SLC35A3, POGK, ACLY, PRMT2IP, ABHD13, METTL16, CYTH3, EDN1, ATG2A, EGR1, FAM221A, SOS2, CHERP, SAMD8, ZBTB21, RAP2C, INTS8, TNNT3, SIPA1L3, TAFA2, HDAC7, PEX26, RHBDD1, NKAPD1, SPRY1, KIAA0930, JADE2, KRT14, ABHD15, TLR1, RNF43, RIF1, TDRD9, SP2, LIMD1

Column: pcbi.1010761.s009.xlsx-Epi_GEMs-V1223
Genes (48): SLC26A11, CXorf38, ZCCHC24, COL4A2, STRN4, STYX, DTNBP1, MINDY1, CASP2, GNA13, TAF3, ADARB1, TCF7, DNAJA4, OBI1, DIDO1, SF3B3, MAGT1, PHLDB3, SEC24C, NFE2L3, SLN, ADAM15, ATP2B1, TRIM4, PHF12, CWF19L1, LATS1, PPP2R5E, IST1, MPPE1, SETD5, ANKRD52, HOMER1, SECTM1, PKIG, SRGAP2, CARS2, TRRAP, RAB4B, PUM1, C1GALT1, TRIM58, NLRX1, YTHDF3, WDR59, STAB1, APBB3

Column: pcbi.1010761.s009.xlsx-Epi_GEMs-V1224
Genes (45): EPS8, CFAP410, ZNF765, PHC3, MRNIP, ARL5B, METTL22, RCHY1, SETD1B, CENPF, SLC60A2, RPS6KC1, SLC37A3, SSX2IP, ZC3H7A, WASHC1, TSC22D1, PI4KB, SS18L1, CYB561D2, ARMCX3, CSTF2T, MORC3, SNX9, ZNF134, IGFBP6, ZNF800, NLRC5, TNFRSF1B, ABHD10, HERC3, MEGF9, GPANK1, QRSL1, NFX1, MYADM, TMEM106A, BRPF3, KAT6B, HPGDS, CYTH3, DENND10, SUGCT, MTUS1, GCNT1

Column: pcbi.1010761.s009.xlsx-Epi_GEMs-V1225
Genes (44): ZBTB4, IFIT2, INTS3, VCPIP1, PATZ1, STAG3, GALNT2, SEMA6B, TBC1D2B, BTG2, CDK5RAP1, ZDHHC18, ATXN2, CCL22, IQCB1, APBB3, NLK, GBP5, PTBP2, DDX10, GNG11, CNOT6, CRABP2, HNRNPUL2, GLIPR2, SAMD4B, RNF14, TCOF1, NREP, VPS26B, STX1A, TRMT1, BLOC1S3, TSC2, CD70, ECE1, RBM15, ZRANB1, TMEM154, MARF1, CRYAB, H2BC5, DGKD, USP28

Column: pcbi.1010761.s009.xlsx-Epi_GEMs-V1226
Genes (45): NDRG2, KANSL3, LRBA, AP1S3, RIN2, GPR146, MCM9, CD27, EMSY, COP1, ZNF597, RAB5B, BATF3, PTGS2, NCK2, MLXIP, THEM4, SCYL2, SLC36A4, NDRG1, RAI14, LGALS7B, SLC30A4, STAMBPL1, PRSS8, MAP3K12, POLI, DCAF8, PI4KA, STK32C, DLL4, KDM5D, COG3, CISH, CHFR, NBN, KIF22, TRIOBP, RAPGEF1, EML2, YPEL1, FEM1A, FBXO48, DNMT3A, HSF4

Column: pcbi.1010761.s009.xlsx-Epi_GEMs-V1227
Genes (46): CHD3, PROX1, BEX2, MAD2L1, DNAJA4, TMEM182, FAM193A, UBXN2B, ZNF561, TRIM11, BTN2A1, MAOB, TOGARAM1, H3-5, ATP2A3, CIC, MED1, MICAL3, RPRD2, LGALS8, KLHDC7B, PHF3, DENND2C, GTF2B, USP19, MPRIP, CRCP, ATF2, NPC1, RNGTT, TRIM58, SH3TC1, GCA, FBXO21, PIK3C2A, C1orf54, YTHDC2, CACNB1, AFTPH, OXR1, COL6A1, VMAC, POLG2, SEL1L, WDTC1, RAB27A

Column: pcbi.1010761.s009.xlsx-Epi_GEMs-V1228
Genes (46): SELENOP, CCNYL1, SLC43A2, CMTR2, SHPRH, MAPK8IP3, VAV1, SIDT1, MED14, POLG2, TMEM60, SYNPO2, GBA2, MARCKS, ZKSCAN1, ACAP3, JSRP1, SCLT1, PRMT7, CABLES2, FANK1, RNF14, RLF, PPM1K, ARHGAP35, MAU2, MEMO1, ZNF830, ARHGEF3, PTCH2, KRT81, XPC, NDOR1, UBR1, VRK3, HNRNPLL, TRAF1, TBC1D25, WNT10A, CORO1C, RFNG, ZNF335, ZNF37A, TTLL4, ZNF248, NPDC1

Column: pcbi.1010761.s009.xlsx-Epi_GEMs-V1229
Genes (48): IKZF5, ANKRA2, KYNU, CKAP2, SCYL2, SLC16A11, SKI, SNX30, VWF, GMEB1, SNX29, METRNL, ICOSLG, BRD9, OCEL1, MMGT1, FOXO1, OTULIN, STAT2, ZNF277, RASSF7, KAT6B, SETDB1, ZNF317, DCP2, ETV7, TNFRSF1B, RPP21, ULK1, SLC30A4, PPP1R15B, UIMC1, BRD1, DHX8, ATG13, TLE3, PSEN1, MIGA1, SNRK, NR4A2, GAS1, FBXW11, GLIPR2, ITGA6, GPR132, ZSCAN5A, KIAA1328, KCNE3

Column: pcbi.1010761.s009.xlsx-Epi_GEMs-V1230
Genes (47): MZF1, CCDC102B, MIEF1, HUWE1, UTY, CUL5, POGZ, EXOC8, DUSP23, MKNK2, FBXL4, ZBTB11, GIPR, PRKACB, IKZF5, MLLT11, SPRY1, CEACAM1, TMEM192, PYGL, GPR68, ZNF562, MAPK14, ANO9, ZBTB18, TMEM71, ZNF775, TRIB3, NBEAL2, TTC7A, RIGI, TNNT3, GMCL1, ZNF546, NKAPD1, TUBB4B, ZNF318, SYNPO2, ZBTB2, FOXK2, ZNF557, STAM2, DNAJC16, EPB41, ACACB, LGMN, ZC3H7A

Column: pcbi.1010761.s009.xlsx-Epi_GEMs-V1231
Genes (47): RAB11FIP2, HSPG2, ATG2B, EPB41, POLR2J2, CSNK1G3, MIA2, PLCG2, SPARCL1, RB1, RFX2, FOXJ3, RHOBTB3, UBASH3A, TRAPPC5, CHML, MSRB1, USP7, CYGB, GK5, TBC1D14, HSPB8, SLC16A11, ATP10D, FZD3, WWTR1, PEX6, HOXB3, KLHL15, PCOLCE2, CACNA2D3, SNX9, LPAR2, DENND3, BLOC1S6, EPS15L1, TNFRSF4, ZNF26, TYW5, METTL15, CACUL1, NAA40, PTTG1, AMDHD2, ZCCHC24, NUSAP1, MACIR

Column: pcbi.1010761.s009.xlsx-Epi_GEMs-V1232
Genes (45): NATD1, PTP4A3, HERC2, ZNF821, ATG9A, POGZ, VAV1, SGSH, ITPR1, H2AC20, LMNA, NUPR1, PIDD1, MTMR11, AURKB, MVD, INO80B, MYADM, KIAA0930, POLR3E, VPS13A, BCL2L1, ZNF880, ZNF799, CLU, OTULIN, VPS53, LGALS7, HYCC1, TRIM59, PHTF1, CAMK1D, PPP6R2, RBM15, FANCB, SMPD1, CLDN5, DUSP2, MNT, LAIR1, ATP6V1A, CAMK2G, EXOC6, SLC2A11, UBE2G2

Column: pcbi.1010761.s009.xlsx-Epi_GEMs-V1233
Genes (46): MON2, SLC10A7, SMAD5, VWF, STARD9, PDE4D, SMPDL3A, NTHL1, NEU3, ACTC1, MICB, SHROOM1, ATP6V0A1, COG1, LMTK3, CNFN, FBXW4, PCMTD2, HFE, OTULIN, INSR, PRPF39, RPRD2, MCM3, EGLN3, GPR146, LEAP2, MDFIC, CUL4B, OTULINL, RAB11FIP2, RGS14, ITGA2, GADD45G, BBC3, TUBB, LY75, VCPIP1, IL12RB1, ITGB6, TSPAN4, ATF2, CWF19L2, SBNO2, SQLE, OXNAD1

Column: pcbi.1010761.s009.xlsx-Epi_GEMs-V1234
Genes (45): ING1, BCDIN3D, GNB5, LTC4S, CERK, FAM91A1, WDR27, RGPD5, IL10RA, RAB31, STRADA, PCIF1, TESC, RHOV, PPTC7, HPGD, MSH3, KANSL1, LRP1, SMAD3, IL1B, PLCH2, CAMK2G, KCNJ2, FAP, HEMK1, FBXO42, SUMO4, PHTF2, TOR1AIP1, NUP160, MMP19, TMEM106A, METTL18, PLTP, IL36G, ZNF841, NR4A3, RHBDF2, UBR1, ZBTB32, ST8SIA1, CCL4, IREB2, AFF1

Column: pcbi.1010761.s009.xlsx-Epi_GEMs-V1235
Genes (42): DHX38, KIN, SETD5, SMG5, NFAT5, SPSB2, LBH, NPIPB5, DUOX1, MTMR1, LYPLAL1, CGAS, APOL3, RAB3GAP2, INPP5F, FADS3, CHN2, CFAP410, SGSM3, AMMECR1, FAM169A, FHL3, ZNF830, ZNF548, DNAJC27, SETD6, MARK2, MMP9, HAUS2, TAB3, AGAP6, PLAAT2, BICD1, MPV17L, ATXN2L, TXNDC11, RPS6KA3, ZNF76, GSPT2, BNIP3L, PLCXD1, H6PD

Column: pcbi.1010761.s009.xlsx-Epi_GEMs-V1236
Genes (45): TSPAN4, DSE, CDKN3, RELCH, ZFC3H1, NLRC5, WDSUB1, RASSF6, SNRNP48, RAB3GAP1, METTL17, CCDC9, BATF, SNX22, CEP57, PTGIR, FAAP100, TSLIG3C, TUBGCP4, MEF2A, SFRP2, ASPM, LARP4B, COL4A1, IL24, NR3C1, SP140L, BANK1, PCNX4, ARHGAP29, ZNF799, TMEM41B, ZNF665, MGST2, HENMT1, APBB3, MLLT10, USP11, NEU3, CCNK, TRAF5, BCAS4, SPIN4, HMBOX1, TCIM

Column: pcbi.1010761.s009.xlsx-Epi_GEMs-V1237
Genes (45): GPRASP1, ZNF552, SEMA3C, MT1F, HELZ2, COP1, ANKS3, TXN, NPRL2, TDP1, ENDOV, ARHGEF40, NSUN3, BLTP1, ACOX1, IL1R1, SYNE3, USP21, PHLPP2, HMGCR, ZNF747, WDR59, VWA5A, OGT, CRADD, DIS3, CASP2, BANP, MDM2, PPP6R3, DNAJC27, ABCA1, COL7A1, TRIM59, RNFT1, KLF2, LEMD3, COXFA4L2, MPRIP, COL9A3, ARHGAP18, LMBRD2, RPS6KC1, ATXN7L3B, GAS6

Column: pcbi.1010761.s009.xlsx-Epi_GEMs-V1238
Genes (38): TMEM192, AP4S1, NAA25, ZNF516, POU2F1, APOL2, EPAS1, POMC, TMCC3, TMOD2, ZRANB1, AP5Z1, CSF1, LPAR6, SKIC2, CMTR1, THAP2, XPC, TXNDC11, ING5, EFHC1, MAP3K5, AKTIP, HEATR1, SMIM8, MAFK, MPPE1, NDE1, KLHL8, ZFP82, SLPI, RPS6KB1, PAQR8, WDFY2, SEC24D, SPIN2B, AP1S3, FBXO28

Column: pcbi.1010761.s009.xlsx-Epi_GEMs-V1239
Genes (43): DENND5A, ANKRD17, COXFA4L3, PFKFB4, ETFDH, MAML1, ZBTB37, PEX39, PIK3CB, HYPK, ASNSD1, JMY, CCNT1, ACADSB, FEM1A, ZNF773, PPP2R5E, GNG4, TRIM73, CXCL6, ZNF302, KDM6A, CLEC16A, ADCY4, PDS5A, MAP4K2, TOP3B, ZFAT, YLPM1, PANK2, RNF113A, PABIR3, ZNF83, CBLB, ANKRD36B, CCPG1, AGO3, CPD, ISG15, PDPR, PTCD3, ENTPD1, YJU2B

Column: pcbi.1010761.s009.xlsx-Epi_GEMs-V1240
Genes (50): ANKS3, MOAP1, GRHL1, TENT5A, ACAP3, LYRM1, ACSL4, NAA30, NACA2, VPS45, PRPF18, TRIM23, EGLN3, IQCN, FIZ1, USP47, NOL4L, MSL2, TCTA, ZNF10, YTHDC2, SLAIN1, MT1E, CCPG1, CLDN4, TDRD9, CD93, AMDHD2, RELL2, CHUK, ZNF224, DYNC2I1, PHAF1, NUSAP1, ZNF33A, SUPT6H, TCAP, AMN1, TMEM60, PARP12, DDX39B, NBN, MR1, SFI1, CAV2, CUL4B, OBI1, THADA, RNF220, RSKR

Column: pcbi.1010761.s009.xlsx-Epi_GEMs-V1241
Genes (45): INPP5F, PTPRN2, IL36G, IL17RA, ASXL1, OGT, TET3, CEP290, MAU2, ENDOV, CORO1C, FUT4, TAF8, ZFP30, REC8, NUPR1, UBE2C, MTMR3, PUM2, TRAFD1, RALGDS, DGKE, SESN3, SMOC2, PBXIP1, GEMIN7, RAB5B, CBL, C3, MED16, MFHAS1, FUT8, NEK7, ZCCHC10, FHOD1, PTGER4, CCNL2, PAN3, PIGG, BCO2, PSD4, SLCO4A1, H2BC5, DXO, USP21

Column: pcbi.1010761.s009.xlsx-Epi_GEMs-V1242
Genes (45): COQ10A, UNKL, SLC49A3, ZNF668, SLC4A8, SECTM1, ITCH, IRAK4, OXSR1, CALCRL, XRCC4, BCL2L14, SMCO4, DDX39B, ZNF708, SAP30, NIPBL, KRT15, PRKRIP1, KIAA0040, P4HA1, RYBP, NGDN, ZGLP1, HAL, ZFP91, TAOK1, BRWD3, ITPRIP, ZNF787, THAP7, SMARCC2, RNF168, ZNF107, ATF2, ZNF347, GATAD2A, NRGN, WDR7, CARS2, C10orf95, FBXL17, ZNF160, CD70, FBXL5

Column: pcbi.1010761.s009.xlsx-Epi_GEMs-V1243
Genes (49): RABGAP1, ZNF461, RAB2B, ARHGAP35, CCL19, P4HA1, PPP1R9B, PGAP1, SRRT, BROX, STXBP6, ZNF721, PLCL2, MAFB, C6orf132, HIF1AN, TRIM4, NIN, HELLS, LRRC32, LETM2, PRR5, GCNT4, GDPGP1, MAN2B2, ITPRIP, ASPM, STK24, IL10, GTPBP10, TUBGCP2, ARFGEF1, MYO7A, C2orf68, SPINT2, RPP21, RBSN, TFCP2, TCP11L2, MYSM1, CREB3L2, NECAP1, GAN, FAABTP, TUBGCP4, DIPK2A, TIGD7, TTF1, XBP1

Column: pcbi.1010761.s009.xlsx-Epi_GEMs-V1244
Genes (45): ZNF506, FBXO33, MGP, RFX3, JOSD1, CDH5, CAMK1, NDRG1, DDI2, BLTP1, STMN3, VPS26B, ARAP1, SNX18, CAPN7, RUBCNL, NGLY1, GAK, CCNL2, TRIQK, P4HTM, VPS54, WIPF2, DPF2, ZRSR2, ZNF480, UBQLN2, FAM167B, MED26, HBA2, ATG13, LCOR, CDK5RAP1, SPOCK2, DENND11, PEX26, SS18L1, CD300A, PTPN9, KCNMB3, RDH13, EIF2AK3, ITPK1, ZNF350, ELAPOR1

Column: pcbi.1010761.s009.xlsx-Epi_GEMs-V1245
Genes (45): FBXO31, TRIM5, NNT, USP33, BRICD5, TRIM21, ARMC2, LAMB1, SBF2, RRAS2, USP11, ARNT, PIGB, DGCR6, CTBP2, STK11, SC5D, XPC, HSDL1, HEY1, UNC13D, CLK4, NECTIN2, SOWAHD, PURB, PRR5L, RNF103, TBC1D20, FICD, FADS3, TPRG1, MEPCE, VPS8, CSNK1G3, QPCT, MTMR4, S1PR5, PRKCE, TANGO6, SETDB1, CUTC, SYNGAP1, IL1B, RAB20, PIP4P2

Column: pcbi.1010761.s009.xlsx-Epi_GEMs-V1246
Genes (43): MTMR9, TMEM127, CCDC102B, DAPK1, ARID3A, COL5A3, PIK3C2A, RPAP2, ZNF263, TFF3, LTA4H, EP400, PBXIP1, VPS45, TMEM260, PLCB1, GATAD2B, HERC4, RGS9, H2BC11, MPRIP, FBXO33, RAB11FIP4, BRD10, JAKMIP1, ALDH1A1, ERCC6, ZNF880, TCTN3, MATN2, DCAF8, CUL4B, PABIR2, CWF19L2, TMEM209, STMN3, SHROOM1, RYBP, SGMS1, HELZ, ANKRD13A, GAK, TXNDC16

Column: pcbi.1010761.s009.xlsx-Epi_GEMs-V1247
Genes (42): ELP2, IFT38, AP2B1, R3HCC1L, ACLY, RAD51B, COG3, ATOSA, FAM53B, SLC40A1, ETNK1, ANKRD49, BMI1, AGPAT3, GBP3, ZNF611, FCER2, RANBP2, AKAP7, MRTFB, SLC35E3, RASA1, GPD1L, EFR3A, USPL1, SIGLEC7, NAA30, PURB, HS3ST1, ZNF276, PARP10, PATL1, ARRDC2, NPW, MED1, CCDC88B, SESN2, GNG2, SCAMP1, SCAF4, MDM2, CYB561D1

Column: pcbi.1010761.s009.xlsx-Epi_GEMs-V1248
Genes (46): SLC27A3, AMY2B, MMGT1, AP2B1, FMR1, AHNAK2, COL11A1, EPB41L3, MATN2, SPAG9, URI1, AP3S2, MED1, TMEM107, ZYG11B, CHRNB1, NFATC1, KBTBD3, VIRMA, CLN3, PITPNM2, SPEF2, ZEB2, MARF1, SBNO1, USP53, PRKD3, SAMD4B, RNF168, TRIM21, SERPINB5, TOX2, SLC7A6OS, DDIT3, TMEM229B, TMEM80, AGPAT3, BBS2, INKA2, TEPSIN, CCDC57, SYNPO, GABBR1, FURIN, CIC, TOR1AIP2

Column: pcbi.1010761.s009.xlsx-Epi_GEMs-V1249
Genes (46): HACD4, NR2C1, XYLT1, PRDM8, GAB1, R3HDM2, PRSS23, AHNAK2, PPIL2, URGCP, IDNK, PPP1R3E, ABCC1, DHX37, WRN, C1orf21, NEXN, ZNF304, TMEM182, TAS2R14, ARHGAP29, RANBP10, ADGRL2, RAB4B, ZBTB44, PLEKHA2, ARHGAP35, PTX3, NRAS, MCOLN2, PARP8, RPAP2, CDK11A, RALGAPA1, CRYZL1, LRCH3, ATM, NVL, SESN1, GNL3L, JAG2, RELCH, SENP6, MYL9, RBM12B, DIABLO

Column: pcbi.1010761.s009.xlsx-Epi_GEMs-V1250
Genes (45): RAB21, PPM1D, XAB2, HINFP, DAPP1, STX16, HPS4, UNK, TIPARP, NR3C1, SUZ12, MROH1, ZNF236, NCOA6, SPRTN, TMEM182, ARIH1, MAOB, RAB11FIP4, AASDH, SYNE1, CERK, SOCS3, AP1AR, ARID1B, NPRL2, NEK8, C2orf76, KDM7A, PLEKHA1, LLGL2, SMAD4, MARCKS, TRIM23, EEF1G, AKTIP, SPATA33, MAP3K8, NAIF1, MPPE1, BCL2L1, EXD3, KCTD7, FAR1, MED13

Column: pcbi.1010761.s009.xlsx-Epi_GEMs-V1251
Genes (40): ZNF813, KDM4B, CDKN3, GPD2, GALNT7, AFAP1L2, NIPAL3, TCF4, CENPV, RNF216, TAFA2, TRAFD1, PATZ1, FANCA, ZZEF1, KAT7, ZNF83, SERTAD2, SNX18, FLOT2, LCOR, ATG7, LIF, KRT86, FAM228B, ACCS, EPC2, UBR5, C2CD5, CARF, NR2C2, ELAPOR1, TBC1D10B, TPCN2, ZNF736, SP140, MTMR10, NKAPD1, RNF4, EPB42

Column: pcbi.1010761.s009.xlsx-Epi_GEMs-V1252
Genes (44): CCL17, RAB29, GPNMB, RALGAPB, KCTD7, CCP110, SLC39A9, ATF7IP, RFNG, KDM5D, ZBTB4, MBTPS1, SMPD3, TSHZ1, CRLF3, RNF135, ZNF830, TNPO3, NCBP3, WDTC1, MILR1, GAB1, AASDH, ADCY4, UAP1, CLIP4, SPG11, CES2, CSF1, AQR, C21orf91, CNOT9, STYX, ARHGEF2, JDP2, CD14, CAMK1D, UBASH3B, ASB1, PTPRG, AZI2, CCDC9, MTRFR, CD96

Column: pcbi.1010761.s009.xlsx-Epi_GEMs-V1253
Genes (46): ARL17A, ADA2, VPS39, NABP1, CLK4, MTERF1, SLF1, SLC30A1, TBC1D5, SPRR3, HMGCR, NRP2, JARID2, FANCB, TRIQK, SIPA1L3, DDX10, PDE4DIP, RHOQ, DOCK9, SHROOM1, KLHL15, TTL, ZNF84, ATF2, PRR14L, CEP57, SBNO1, USP33, POC5, MEX3C, LOXL1, QRICH1, GOLGA8A, ACER3, GMPR, POGZ, TRMT10C, OVOL1, ZNF652, CCDC186, MAP1LC3B2, ZNF701, APOL3, MIGA2, MSR1

Column: pcbi.1010761.s009.xlsx-Epi_GEMs-V1254
Genes (46): ATXN1, LRP2BP, WASHC4, H6PD, MRPL38, MAP7D3, ELK4, EP300, CYP2R1, MIA3, AASDH, BAZ2B, OTUD7B, ZSWIM4, CUL2, ALG6, ENC1, SAMSN1, SLC46A3, RELT, ZBTB26, ATP13A2, SYT11, GPR183, ST8SIA4, CSNK2A2, JDP2, ZBTB10, BRF1, RC3H1, ACAD8, UBE2G2, ZXDC, GGT5, CYP3A5, ZNF274, ZNF10, ASPHD2, ETNK1, TMEM192, SFI1, CD70, ARMCX3, ZHX2, SETD4, MAPDA

Column: pcbi.1010761.s009.xlsx-Epi_GEMs-V1255
Genes (42): KLHL15, NAALADL1, ID3, PIK3C2A, TUBGCP6, SLC25A38, DYRK2, PNPLA8, ZFP91, PHC3, ARHGAP27, FKBP15, OLIG1, RPP21, SYMPK, ZNF430, STAG1, HEATR3, HIP1R, SHROOM1, RCOR3, RAB3GAP1, FBXW11, IREB2, TMEM40, RNF113A, CCL7, LPCAT2, EBLN2, GABRP, NDST2, MCPH1, RBM27, SNAP47, MED16, INTS6L, PIGM, WDR73, HNRNPUL2, SRRT, GK, UPF3B

Column: pcbi.1010761.s009.xlsx-Epi_GEMs-V1256
Genes (45): GCH1, PRKCH, DUSP16, LY86, ZNF800, NSUN3, RANBP2, KIF21A, ABAT, ORMDL3, LPAR2, SETX, RNF111, VPS11, CHN1, LAMP3, PIGN, SMPD1, ZDHHC7, CALCRL, DHX57, FBXO34, UBE4B, CAMKK2, HDAC9, SPG11, FAM199X, SARM1, CYB561D2, SBK1, MIGA1, CKB, BEND7, ADNP, GEMIN7, QSOX1, ANKHD1, RXRA, CALD1, IFIT2, WDR26, MIOS, THEM4, ZMYND11, NUMA1

Column: pcbi.1010761.s009.xlsx-Epi_GEMs-V1257
Genes (48): MSI2, STATH, SETDB1, WFDC2, GNL3L, TOGARAM1, KDM5C, TMEM161B, DLG1, HIVEP2, ZNF467, DNMT3A, G0S2, ZNF222, DDX3Y, SELENON, ZNF836, VWA5A, CLEC4E, ABCC1, TLNRD1, ANKRD36C, PARP12, DCAF8, CUL5, CLN8, TBC1D9, CYP3A5, LETM2, CACUL1, CTSL, NRGN, TUBA1C, CNOT6, EHBP1L1, ZFP14, PPM1M, MDFIC, KANSL1, RAMP2, SLFN11, IL32, ATG14, CC2D1A, RBM43, FAP, NPIPB4, GPAT4

Column: pcbi.1010761.s009.xlsx-Epi_GEMs-V1258
Genes (46): RNF220, PDZD8, TBXAS1, EML3, SIRAL2, IRAK2, EXOC6, SLK, MYO5A, CCL4, AGER, FBXW4, SKI, GEMIN7, ZNF431, GSE1, SPEF2, MAP7D3, NCF1, ZBTB4, ELMOD3, SNX27, CREBZF, DLC1, ZNF302, DRAM1, FCF1, NUDCD3, MUCL1, NT5C2, STARD3, CEPT1, B3GAT2, LRRC14, EID2B, CDH23, CLN8, CUX1, ATOSA, MRE11, DPF3, LOXL2, ARHGEF2, GPAT4, PIEZO2, FRAT1

Column: pcbi.1010761.s009.xlsx-Epi_GEMs-V1259
Genes (43): GMEB2, CCNG2, SLC30A7, ZBED6, VEZF1, CNST, TNFAIP6, POLK, HDAC10, TNFRSF9, ZDHHC2, CHST15, ABCA4, VCL, NUP107, LCORL, DENND11, LRRC28, FKRP, CPQ, AP5Z1, KIAA0040, FBLN2, CAV2, SLC35E1, SYMPK, TLR1, KIAA0319L, KREMEN2, ZNF280B, CD59, WASHC2C, PGGT1B, PATJ, MYSM1, GAK, TRMT10C, TSC1, EDNRB, ANKFY1, ATP6V1E2, ZNF217, SIRAL2

Column: pcbi.1010761.s009.xlsx-Epi_GEMs-V1260
Genes (41): UBE2W, DCP2, LCOR, DIS3L2, ETV2, ZNF800, CORO1C, ATP13A2, PARP4, RP2, KLHDC10, CHM, IFI44, ARID1A, RNF14, SNX13, NLK, GABPA, ETFDH, TBK1, NBR1, VPS36, ZBTB22, EPS15L1, PILRB, VHL, HSPG2, MTM1, ZNF224, MAP3K10, HPGD, TFDP2, SPHK2, MAFB, STAT4, PIAS2, LTA4H, RAB20, ZDHHC18, S100A16, RHCG

Column: pcbi.1010761.s009.xlsx-Epi_GEMs-V1261
Genes (44): CCR2, TRIM58, EHMT2, LTBP4, TM6SF1, NR1D2, ARL4A, MYD88, CCR10, HIPK1, ZNF143, SLC12A6, ACYP2, AFTPH, STAT5B, TNK2, SGSH, RNF138, RASSF6, KLHDC4, SCAMP1, RUNX3, MEX3C, CBLL1, SBF2, FCF1, FGFBP2, RASSF7, ACAP3, LAIR1, GBP1, ACTG2, TMEM161B, XIAP, MKLN1, IL1R2, SZT2, NUP153, ADGRG1, SLFN13, NUP210, LRRC27, MUC16, NEK8

Column: pcbi.1010761.s009.xlsx-Epi_GEMs-V1262
Genes (48): PARD6B, DRAM1, PLXNC1, TIGD1, CACNB1, PRSS27, SAMD9, UBXN11, KANSL2, NAF1, FGL2, TUBD1, MDM2, IRS2, PRKCA, HBEGF, BCL6, TRMT6, RUNDC1, ZNF589, RPS6KC1, ADAMTS1, XRN1, EIF5A2, SCEL, CSAD, WDR5B, XRCC4, MR1, ZMYND8, PTGS1, THUMPD1, PRR5, KDM4B, HOPX, VPS13A, RANBP9, EPB41L3, HEATR1, GMPR, CCL17, LGALS9B, TP53INP2, NAA30, TXNDC11, ABCD1, ACOT4, DYNLL2

Column: pcbi.1010761.s009.xlsx-Epi_GEMs-V1263
Genes (47): ARMH3, NPDC1, RHBDF2, RNF146, MAN1C1, DUSP18, APOBEC3C, ANO6, KIF2A, S100A6, NREP, HENMT1, GSK3B, MED16, TTC32, IRAK4, SH2B2, ETV1, EMSY, PHF7, H4C5, ZNF551, MMP23B, STX11, ZCCHC3, MARCKS, DDX60L, STRBP, HYCC2, ZBTB49, SNN, ABHD3, SUSD6, TCHP, RRP12, C1R, ARL14EP, SERPING1, PSPC1, PBXIP1, HSPH1, FAM117A, LILRB4, ACAT1, ANKHD1, PPP6R2, FBXO28

Column: pcbi.1010761.s009.xlsx-Epi_GEMs-V1264
Genes (45): ARHGAP35, PPP6R3, ATAD2, CTSV, TASL, ZNF281, SRBD1, VPS13D, CST7, SPATA2L, MAP3K7CL, AKAP8L, NLRP1, ZNFX1, CCP110, LAMC1, KBTBD8, AHI1, BCAS1, EML3, JUN, STIM2, MON1B, ZBTB25, GTF2H2, HES4, EGR3, SMPDL3A, NEK4, ZDHHC20, ARFGEF1, ANKMY1, TNNC2, STRADB, NEU1, ACYP2, N4BP2, AMN1, MMRN2, PLEKHF2, RBKS, LZTR1, HAUS3, SNAI1, UGGT1

Column: pcbi.1010761.s009.xlsx-Epi_GEMs-V1265
Genes (45): KCNE1, FAM117B, RXRB, EDEM3, CDKN1C, PAQR8, STK38, KLHL26, MAP3K3, ZNF441, PLXDC2, TAF1A, SLC2A4RG, CENPB, PPP2R5A, SUZ12, SULT1A1, SOCS5, C11orf71, ZFAND2A, EHMT2, ATF1, ICE2, SRD5A3, GJA4, SMAD5, ZCCHC2, CWC25, F2R, PHKG2, WDR37, HTT, MCTP2, C2orf69, GTF2IRD2B, H4C8, LMTK2, ETNK1, SLC16A11, USP25, TOP2B, METRNL, SECTM1, C21orf91, CCDC88B

Column: pcbi.1010761.s009.xlsx-Epi_GEMs-V1266
Genes (45): CDKN2A, PATL1, SLC27A3, DENND1B, ZNF282, ATP6V0A1, RAB33B, PGAP1, GCSAM, ANGPT2, HELB, FLT1, MFAP2, CLK4, AP5Z1, KLF9, RAB27B, RUFY1, BEND7, AMT, PPOX, FCF1, ARMC8, CDCA7, C1GALT1, SUCO, LIX1L, USP38, TMEM209, ZNF821, PIK3CB, DCAF1, SEC23IP, TGFBR3L, ZBTB44, WASHC1, CHMP6, ADAMTS9, CD4, FHIP2B, TWIST2, ZNF33A, PLCXD1, TUBB4B, EIF2AK3

Column: pcbi.1010761.s009.xlsx-Epi_GEMs-V1267
Genes (47): EXTL3, TUBA1B, ZFP62, LIMK1, SH3TC1, MT1F, PGGHG, SEPSECS, CASD1, ZNF654, HEATR5B, DHX38, CXCL14, TMEM168, PPP1R12C, DAPK1, SEC23A, SLC8B1, ELL2, ACOX1, NSUN3, TBL1X, GOLGA8A, TSLIG3C, FBXL3, GALC, MTG1, SCAI, MCM9, NPEPL1, BCAT1, BNIP3L, UTY, WDR44, STAT2, CNOT11, GAPDH, TNNC1, TBKBP1, CTBP1, TASOR2, SHROOM1, SLC7A11, PTGES, KCNK12, RUFY1, CEP78

Column: pcbi.1010761.s009.xlsx-Epi_GEMs-V1268
Genes (44): NR3C1, TBX1, FAM111A, CAMK2G, ULK3, STXBP2, COX7A1, AP1G1, SNX29, KIAA0825, CYSLTR1, KLHL9, SOCS7, PRMT9, PLAGL2, ZNHIT6, ZNF606, BCDIN3D, AQP1, CDK19, RBKS, DIP2A, CCNG2, PNP, ANXA3, ZNF274, PCYT1A, GARRE1, TBC1D24, INAFM1, ZNF280D, GAPVD1, STK38, AZI2, CTSC, STAT6, LMTK2, FLVCR1, PDS5A, PANK2, KIZ, GTF3C1, COL12A1, PIK3AP1

Column: pcbi.1010761.s009.xlsx-Epi_GEMs-V1269
Genes (43): PDE7A, GAB1, KIF20B, FAM174B, FLOT2, FBLN5, TRMO, RAB11FIP2, EPHA4, GPR162, GZF1, RELL2, BACH1, PRMT2IP, SCAPER, ZNF254, N4BP2, MED23, ZFP62, DGKE, UBE2W, GABPB2, OSBPL5, NDST2, SPTBN1, POLG, RHOQ, NR2F1, BRD1, DNAJB4, KBTBD2, PNPLA8, LIMK1, ST8SIA1, HYCC2, SLC38A10, PIAS2, FAM76B, ZNF688, POLM, ATG14, CFAP20, TNFRSF10A

Column: pcbi.1010761.s009.xlsx-Epi_GEMs-V1270
Genes (48): GPR137B, POLK, NID1, USP36, TNFRSF25, C1GALT1, CLCA4, CYB561D2, AZI2, CIART, FAM228B, MFSD11, ZMAT3, ANKRD27, CLN8, SHLD2, EP400, DNHD1, ATM, S1PR3, EPHA1, TTPAL, KDM5D, SMARCC2, FBXO44, APC, SORT1, VAV1, C1S, NCOA7, PDK3, CWC25, CCN2, APOM, TBC1D25, RP9, GLIPR2, ABHD3, TREM1, RXRB, COL4A1, NCF2, ZNRF2, ATF7IP, ATAD2B, RBM48, PRCP, CYB5D1

Column: pcbi.1010761.s009.xlsx-Epi_GEMs-V1271
Genes (46): SH2D2A, LILRB2, CTSS, LCORL, NINJ2, RIN3, ANGPT2, PPP1R3D, H2AC20, CENPF, CARNMT1, MLLT10, EXOG, CEP162, PLEKHA2, GK5, NUDCD3, CREBBP, SNIP1, ING3, MCOLN1, CSGALNACT2, SPI1, CARD11, TMEM176A, CRLF3, TRAPPC2, ZFP30, ANKRD22, TMEM107, CCNYL1, SLC71A2, BOD1L1, KLK1, OSTM1, UBASH3B, BCLAF3, FBXW11, ZC3H18, DIS3L2, CYP27A1, ALDH2, ADIRF, HTRA1, SESN2, MBD2

Column: pcbi.1010761.s009.xlsx-Epi_GEMs-V1272
Genes (44): TTC31, A2ML1, ALDH1A1, RCOR1, AK9, ZYG11B, SPATA33, CCDC146, TTYH3, PHF12, SPRR1B, JAG2, STXBP4, ELL, TMEM154, SOCS1, ASNS, APBB3, SUCO, DNAJA4, PLPPR2, SPAST, AFAP1L2, ZNF281, ATF5, EHF, MAP4K5, GCC1, ZFAND2A, LCAT, SH2B3, MYL5, FAM25A, LDLRAD4, GCLC, SPEN, RNF169, DYNLL2, ADAM17, CXXC1, FAM184A, PATJ, RUFY2, PEX26

Column: pcbi.1010761.s009.xlsx-Epi_GEMs-V1273
Genes (46): SLC25A37, OGG1, ZFP91, BRD10, CCNB1, EPHX2, CENPW, ZNF345, RBM10, INPP4B, KPNA6, CFB, ZFYVE27, STAP1, APOC1, CHD3, CSNK2A2, KLF10, SUZ12, ID3, CCDC71L, SPATA6, SHTN1, GMFB, NBR1, ZNF331, RAB30, C3orf38, TRIM14, SERPINB8, LIX1L, PLEKHN1, TNK2, MB, SLC25A24, SIMC1, RLN2, CNPPD1, VPS9D1, KLHL27, RAB5B, NAAA, STX3, GPR160, ARAP2, CCDC28A

Column: pcbi.1010761.s009.xlsx-Epi_GEMs-V1274
Genes (46): KLHL21, TTPAL, BOLA2B, TRANK1, CCL11, TUBD1, VEGFA, RGS14, FXYD6, POLRMT, ZNF692, PARP8, ZFR, OLFML2A, DHX34, MX1, RUNDC1, EFR3A, EDN1, COL4A1, CCDC126, SNAI2, VAV3, RTP4, ING5, FEM1A, GAS1, SST, CYP27A1, SLC25A37, MTHFSD, MRNIP, TRPS1, BCOR, VCPKMT, LRRC8B, HBA1, EPAS1, TENT5C, CYB5D2, DUOXA2, QTMAN, PSD4, YTHDC2, RDH13, RGP1

Column: pcbi.1010761.s009.xlsx-Epi_GEMs-V1275
Genes (49): FBXO11, NFATC1, NR4A2, FAM53C, SEMA4A, RAPGEF6, IKZF3, DGKD, NXF1, CSF1, FCHO1, ANGEL2, CHMP7, CDKAL1, SERPINB2, PRKAR2B, TECPR1, HACD4, SPATA2L, STAT2, ZBED5, TTL, GNG7, RFLNB, KLHL8, RNASE7, HIF1AN, ACLY, ZNF383, TAB2, INPP5F, SLA, FAM217B, KAT6A, PLXDC1, ZNF148, ADAMTS2, OTUD7B, MMGT1, TAGAP, POLI, GRB10, SCAMP1, PARP8, CDC42EP4, QRICH1, NCOA7, METTL22, KIAA0232

Column: pcbi.1010761.s009.xlsx-Epi_GEMs-V1276
Genes (42): DIDO1, DBF4, PCED1A, ZNF160, ASB8, TMEM181, SHROOM1, SMAD5, OAF, INSIG1, KDM4B, CRIM1, CARS2, ATF7IP2, NUP160, SMIM1, IL17RB, CHFR, LAMC1, AGTPBP1, SNX30, SDR39U1, ZCWPW1, TTC32, COG3, STAT5A, MFHAS1, IL36RN, FYCO1, KDM2A, KIF13B, PTPN12, HAMP, ZNF552, LIN7A, DPF2, H2BC15, THAP6, MARK2, TENT2, ZNF738, ZNF585A

Column: pcbi.1010761.s009.xlsx-Epi_GEMs-V1277
Genes (43): WARS1, PHC3, IREB2, MBD6, ZNF467, CEMIP, ZNF253, RPS6KA5, RAB3GAP2, PLAC9, RAB9A, PLEKHG3, HCFC1, ZBTB26, UBXN7, ITCH, PDGFRB, UVSSA, GTF2IRD2B, CCNYL1, FANCB, VPS36, ZNF263, TSC22D1, ZNF644, RNFT1, SYNE1, ZYG11B, PNPLA8, PLEKHA1, CHORDC1, PHAF1, AP1S2, EXOSC6, BCAM, SACM1L, GPCPD1, ARID4A, ZNF500, MMD, RBM12B, ANKRD42, FBXO42

Column: pcbi.1010761.s009.xlsx-Epi_GEMs-V1278
Genes (45): RPS6KA5, MED29, NPDC1, IREB2, HEXIM1, MMGT1, ASXL2, ZBTB48, APOBR, ZNF738, NAA25, RNF144B, CLDN4, CHFR, RGS16, MKNK1, PRMT7, SELENON, MUC1, ADARB1, CSNK1G3, ZNF222, ZNF585A, MTMR11, PPP3CB, BCAM, CEP192, POC5, C2orf69, GTF2IRD2B, SIK3, POU2F1, FAM199X, PIAS3, SMYD4, LY6G5C, RNF214, RIF1, POC1B, ZNF528, BRPF3, SAMD8, RHOB, ADAM15, DUSP5

Column: pcbi.1010761.s009.xlsx-Epi_GEMs-V1279
Genes (47): ZC3H8, CDK11A, POGLUT1, SDE2, HOXB2, MBOAT1, TNFSF13B, LTBP4, IL1A, TRMT6, ZNF792, RNF38, IGHMBP2, HBB, AMMECR1, MCM9, MMD, RNF24, SUPT6H, H3-5, PHKB, GPR146, FSAF1, SETD1B, DNAJC5, ZNF611, SBF1, STRN, NIPAL3, GTPBP1, ARHGAP18, EXD3, SLC2A6, SLC8B1, PCYT2, ZSCAN25, LEAP2, CAMKK2, MAP3K5, GLMN, MPHOSPH9, SLC30A1, BLTP1, WASHC1, ZNF37A, TSPOAP1, CARF

Column: pcbi.1010761.s009.xlsx-Epi_GEMs-V1280
Genes (48): TNFRSF25, NAB1, VAMP4, TNF, ZNF7, TOR1AIP2, DUSP18, PIK3C2B, KDM2B, ANKRA2, DYRK1B, EFHC1, ZNF319, ZNF563, KLHL12, ZBTB4, C1S, SLC35A3, DGLUCY, RBM26, GPD2, MPZL3, EPAS1, RADX, NLRC5, ITPK1, ANO9, DIDO1, RUNX3, KLHL3, LRRC15, CDKN2C, APPL1, UPP1, MDM4, CDHR3, TYROBP, DNAAF2, NRF1, S1PR1, NEK4, SH2B1, PCDH1, ACKR1, PIP4P2, CDYL2, RPUSD2, ARSB

Column: pcbi.1010761.s009.xlsx-Epi_GEMs-V1281
Genes (47): SFR1, PNPLA6, CDKN2C, FOXJ2, TAB3, GABARAPL1, GIMAP7, ATF2, LGALS9B, DYRK1A, CCDC28A, SP1, SORD, NFE2L3, FBXO32, TAOK1, NBPF3, TUBB6, CCL23, CLDN5, TFPI, ARPIN, SLC35E3, IL24, SLC37A3, MMP25, ARHGAP35, ETNK1, CREB1, ADAT2, TRIM5, ATP9B, SCAPER, HOMER1, TBC1D31, ALG11, PHC3, PABIR2, PKIB, LMTK2, ZBTB34, SAMD4B, COG5, NR2C1, NAB1, C15orf40, GFI1

Column: pcbi.1010761.s009.xlsx-Epi_GEMs-V1282
Genes (46): TMT1A, DGCR2, UBR1, TMEM170A, PCED1B, SMG5, FXYD6, AKAP12, BLTP3A, C1GALT1, TXNDC11, CXorf38, IRF2BPL, TMEM91, FAM199X, TKTL1, TLR4, NOXA1, PRKAA1, ARSD, TMEM200A, COA6, METTL17, LRCH3, AVL9, LAMB3, CMPK2, TTC39B, OTULIN, KDM2A, HOPX, CCL5, ZC3H7A, VSIG4, NUDT19, INSIG1, IQSEC1, MAGIX, ARRDC4, SH2B3, ZNF318, PANK3, SOD3, SHLD1, TARS3, WASHC2C

Column: pcbi.1010761.s009.xlsx-Epi_GEMs-V1283
Genes (40): CLN3, ATG2B, COG5, COXFA4L2, CDK13, GCH1, SDCBP2, ATE1, CD83, AP1G2, AURKB, ZNF778, MAGT1, TNRC18, THAP2, TBC1D20, ATP11A, HMGCS1, TMEM80, RNF168, TADA2B, RAP2C, WDSUB1, RAB12, GTF2H2, PLBD1, AZI2, USP53, TRMT1, ZBED5, TIPE1, IRF2BPL, PPIL2, SCYL2, PPP1R3D, TXNRD1, ALS2, UBE3D, TOP3A, IL33
